Source: Rummagene, which extracts columns of genes from supplementary tables. Genes are given as human symbols even where the study used another organism, and not in the table's order.

Genes (144): ADIPOQ, ALB, ATF2, ATF4, ATM, AZGP1, BMP2, BMP7, BRCA1, BRD2, BTG2, BTK, CCN2, CCN5, CD44, CDK9, CEBPA, CEBPB, CETP, CHI3L1, CHUK, CLDN7, COL18A1, CREB1, CREBBP, CSF1R, CTNNB1, CXCL12, DICER1, DYRK1B, E2F3, E2F4, EGFR, EIF2AK2, ELF4, ESR1, F2, FGF2, FGF7, FOXA2, FOXO3, FOXO4, GFER, GFI1, HDAC6, HIF1A, HLX, HNF1A, HNF1B, HNF4A, HOXD10, ID1, IDH1, IDH2, IFNA2, IFNAR2, IFNG, IFNL1, IL17A, IL1A, IL1B, IL1RN, IL27, IL6, INS, ITGA5, JMJD1C, KL, KMT5B, LEF1, LONP1, LRP6, MAPK1, MAPK9, MAX, MBD1, MBD3, MECP2, MYC, NANOG, NEDD9, NEUROG1, NFYA, NLRC5, NR0B2, NR1H3, NR1H4, NR1I2, NR5A2, OGA, OGT, OSM, PAF1, PAX5, PGR, POLR2A, PPARA, PPARD, PPARG, PPARGC1A, PPRC1, PRKCA, PRL, PRMT1, PTGER2, PTGER4, PTGES, RAC1, RELA, RELB, RNF20, RXRA, SBDS, SF1, SHC1, SIN3B, SMAD2, SMAD3, SMARCA4, SOCS1, SOCS3, SOX2, SP1, SP3, SPI1, SPP1, SREBF1, SRF, SSRP1, STAT3, STK17A, SUPT16H, SYVN1, TCF4, TFEB, TGFB1, TGFB2, TGFBR2, TLR9, TNF, TNFSF10, USP7, VHL, WT1
Column: gutjnl-2018-316408supp008.xlsx-Suppl_Table_8B-Unnamed_9

Paper: PMC6580745
